Paper: PMC4346514
Gene lists read by software from the paper's tables and supplementary files (Rummagene). Names were converted to human gene symbols, whatever the organism studied; row order is not kept.

Column: v1.xml-Table_3-Unnamed_3
Genes (16): HFE, MTHFR, PRR23E, TRIM47, CUBN, AGT, BDNF, PON1, APOE, ADRB2, COMT, CLVS1, NTRK1, DISC1, TRABD2B, CLU
